Paper: PMC6894857
Gene lists read by software from the paper's tables and supplementary files (Rummagene). Names were converted to human gene symbols, whatever the organism studied; row order is not kept.

Column: pone.0226035.s001.xlsx-KD_FC-Sample
Caption: All relevant data are within the manuscript and its Supporting Information file titled "**S1 Raw Data**  (XLSX)  Click here for additional data file
Genes (9): C2 C3 C4A C5 C6 KRT1 KRT3 KRT4 KRT5
